Paper: PMC8705233
Source: Rummagene, which extracts columns of genes from supplementary tables. Genes are given as human symbols even where the study used another organism, and not in the table's order.

Column: jitc-2021-003339supp014.xlsx-Naive_vs_TEMRA_vd2-Gene
Genes (526): TGFBR3, LITAF, AQP3, VIM, ATP5PB, RPS9, RPL37, NOSIP, LCP1, IFNG, KLRD1, CAP1, CD164, EIF3E, IL2RG, CCL3, ZNF331, RPS28, STING1, HLA-B, GIMAP7, ZAP70, ACTR3, ARPC3, CEP78, DUSP1, ITGB1BP1, CALR, LAMP1, TSEN54, AKR1B1, ADGRG1, ARHGAP15, SERF2, MYC, UFD1, LAT, RCAN3, IL7R, AREG, COPE, CFL1, RPL19, UBE2F, JPT1, ANXA2, PLAC8, HINT1, CD320, RASSF1, TBC1D10C, SUMO1, CD3E, DTNBP1, RPL12, HNRNPF, ORAI1, NDUFA12, CBX6, RHOF, RNF166, EEF1G, IFITM2, DHRS7, LCK, DOK2, HMGN2, CD79A, RPL39, UBB, G6PD, PDCD4, RPL10A, XBP1, ATP5PO, GZMM, LST1, CD27, KLRF1, RBX1, MT-ND3, LY6E, GTF3C1, HOPX, RAB11A, APOBEC3C, RAB5C, RAB5IF, TWF2, CLIC1, PYHIN1, LEPROTL1, NKG7, CDC42, ZFAND6, RHOC, ZNF683, AK5, HLA-C, STMN1, PSMB8, SH3GLB1, CAMK4, CST7, NCF1, PPP1R18, RPLP0, EID1, PSMB10, MAPK1, CAPG, RPL34, PLAAT3, TNFAIP3, STX8, IKBKG, F2R, CISD3, ITGB7, ATP5IF1, RPS23, TXNIP, GNLY, ATP5F1D, CAPZB, CYB5B, ZFP36L2, TMEM258, SAMD3, ANXA6, IL32, ACTG1, ATP5MG, ATP5MC3, APMAP, BBLN, UBE2A, NFKBIA, SPN, ITM2C, PLAAT4, ATP5F1A, RAC2, GSTP1, DPP4, BLOC1S1, HLA-DRA, RPS21, FLT3LG, HLA-E, PTGDS, PATL2, FRG1, ITGB2, CYBA, EFHD2, KLF2, PSMB1, SDHC, STK10, ARPC2, TFDP2, CDK2AP2, FBXO2, KCNAB2, NCKAP1L, SOCS3, ATP6V1E1, RPL32, RAP1B, SUN2, PPP2R5C, CX3CR1, APOBEC3G, TTC38, CD160, SUB1, CDC42EP3, CCDC107, TMEM123, PSMB9, AOAH, PRF1, LPCAT1, CAPNS1, CD28, RPS27, POLR2G, CLIC3, SYNGR1, PTPN18, CTBP2, MS4A1, PPDPF, TBCB, PNN, ACTR1A, IL2RB, IFI27L2, SPCS2, CTSD, PSMA1, BTG1, PTMS, CCDC69, TPST2, CORO1A, ATP5PF, GAPDH, DYNLL1, RPL36A, RPS4Y1, RPL38, SLC2A3, ACTN4, RPL35A, TNFRSF14, YWHAQ, CASP1, CD8A, MT-ND2, CFLAR, COL6A2, PHF11, SMDT1, TRIR, EEF1A1, ZEB2, ARL6IP5, ASCL2, SNRPD3, RPS18, RGCC, MYL6, SH3BP5, GZMH, C1orf21, PPP1CA, NPM1, PLP2, ATP5F1E, EEF1B2, PSMB6, PLEKHF1, TMEM9B, ATP5MC2, CTSW, PSMA4, JUNB, PLEK, ANXA4, ATP1B3, RPL30, NDUFB7, PGAM1, RPS17, MED10, SERP1, LDLRAP1, TCF7, CASP4, RABAC1, C1orf56, CCL5, SUPT4H1, PLIN2, GOLGA7, NHERF1, RACK1, LGALS1, RPL8, MCRIP1, RPS29, TLE5, ELOB, ATP5MK, RPL18, FEZ1, C12orf75, GNG2, OSTF1, CD247, MT-ND1, PAXX, ITGB1, MYL12A, GNPTAB, BAX, CD99, SPON2, CD44, DBI, SLC44A2, KLRC1, NOP53, RPL11, MRPL54, GNAI2, MYL12B, CNN2, LMNA, ITGAL, CCR7, VDAC3, GZMA, PFN1, RPS16, PTGER2, S1PR5, ERH, NOP10, TBX21, ITGAM, JAML, ARPC5, PTPN7, RPLP2, PLD3, ATP5MJ, ATP5F1B, PTGDR, PDIA3, ETHE1, RPS20, SDF2, HLA-DMB, RPL13, ANTKMT, S100B, CTSC, GLRX, RPL18A, SELENOW, SERPINB1, CDC25B, GNG5, ARPC4, SH3BGRL, DDX3X, XCL2, COTL1, ZMAT2, SH3BGRL3, PTPN4, B2M, RPS12, DSTN, LTB, RHOA, SERTAD3, TRAF3IP3, PABPC1, EMP3, CALM1, RPSA, GZMK, PXN, NCOR2, S100A4, SERTAD1, RPL21, SRGN, FMNL1, SPINT2, RPS19, RPL13A, RHOG, CTDSP1, RPS2, NDUFC2, FOS, PARK7, SELPLG, SSBP4, PPA1, CCL4, NDUFB10, SELL, COMT, SLAMF7, HLA-DQB1, DNAJC1, CAPN2, FOSB, RPL36, CD6, RPL9, NBEAL1, JMJD6, CD52, CD3G, GZMB, GPR183, HLA-DRB5, CCDC88C, CD83, BIN2, PDE4B, GATA3, ARPC5L, YBX3, UPP1, RPS8, A1BG, CD2, TMSB10, BSG, CLEC2B, TMSB4X, DUSP2, RPL22, ARHGDIB, INPP4B, AGTRAP, RPL10, WDR1, ATP5ME, CHST12, SRP14, PIGT, ATP6V1F, RUNX3, PSMD8, CYRIB, GLIPR2, RNF115, CD3D, SCP2, ALOX5AP, MYO1G, RPL28, DDX6, HLA-DQA1, NELL2, RPL17, ABI3, LEF1, HCST, BRK1, CYC1, TYROBP, JUN, CREBRF, GHITM, RPS13, CARD16, RPL5, SIRT2, FCGR3A, S100A6, MIEN1, CHMP4B, CELF2, NARF, ENSA, TMEM273, HPGD, DERL1, POMP, UCP2, P4HB, MYO1F, MAP1LC3B, BHLHE40, GUK1, RPS25, COPS9, CD2BP2, CD300A, RNF167, EML4, FGR, RPL4, NAP1L1, KLRG1, SCAMP2, ABHD17A, FBXW2, LDHB, AKR1C3, CCND3, TRAT1, RBM22, PRSS23, COX6A1, CAPN1, SATB1, RPS6, SLBP, PIK3R1, MATK, ACTB, HSP90AB1, ARHGAP9, FCRL6, ARL6IP1, RAB9A, CD63, RAN, HLA-DMA, HLA-A, FGFBP2, PTPN6, ARF6, RPLP1, PMAIP1, RPS5, CASP8, SELENOT, TGFB1, CD74, CD53, CES1, LSP1, ADGRE5, RNF130, IFRD1, SUMO2, FKBP8, TSPYL2, MSN, NR4A2, TMEM50A, GET3, PPP4C, FLNA

Column: jitc-2021-003339supp014.xlsx-Phosphoprotein_List-OFFICIAL_GENE_SYMBOL
Genes (284): CCDC69, ZEB2, RPL4, MYO1F, IKBKG, RASSF1, PDIA3, SUB1, AKR1B1, CD6, RPL18A, DSTN, MATK, GTF3C1, S1PR5, BIN2, RPL22, ITM2C, ORAI1, FMNL1, VDAC3, SLC44A2, ITGB1BP1, FEZ1, CASP8, CD44, TSEN54, PGAM1, RPLP1, NCF1, NOSIP, STING1, SLC2A3, CALM1, RPL5, DERL1, RHOA, TNFRSF14, ANXA6, OSTF1, IL2RG, ITGB2, CDC25B, TWF2, CHMP4B, TSPYL2, VIM, RPL13, IL7R, CDC42EP3, APOBEC3G, GAPDH, TMEM50A, CFL1, HLA-A, CASP4, STK10, CD3G, RPS6, PPP1R18, GNG5, ATP5ME, G6PD, DDX6, LSP1, CAPG, CAPZB, EEF1B2, SSBP4, COPS9, CASP1, TRAT1, NDUFB7, BBLN, SH3GLB1, PLEK, RPS9, MS4A1, PSMB8, RAB9A, ITGB7, MCRIP1, CD28, KCNAB2, TLE5, XBP1, RPL37, CD300A, STMN1, RUNX3, STX8, RAN, RPS28, RPS29, CTBP2, ARPC5L, RBM22, RPL19, SUN2, RPL18, SRP14, PDCD4, BSG, PXN, LDLRAP1, SH3BP5, BTG1, PPDPF, DYNLL1, LCP1, ATP6V1E1, SIRT2, UBB, EEF1A1, PTPN7, TTC38, CLIC3, TMEM9B, RPL10A, PNN, HSP90AB1, RPSA, RPLP0, EIF3E, LAT, MYL6, FKBP8, DDX3X, NFKBIA, CEP78, RPL13A, ARHGAP9, PRSS23, LDHB, COMT, PSMA4, CLIC1, CORO1A, PTPN6, ELOB, LMNA, PSMB10, MAP1LC3B, HNRNPF, ACTN4, HMGN2, JMJD6, EML4, CD74, NOP53, GPR183, PTPN4, ANXA2, PDE4B, DOK2, PLIN2, RPS17, AGTRAP, CCND3, CD3D, LST1, RPL28, NPM1, APMAP, TBCB, CX3CR1, ITGAL, PSMA1, PTMS, MYC, DNAJC1, DUSP1, YBX3, TMSB10, P4HB, LEF1, CYC1, PPP1CA, CBX6, FLNA, ARHGDIB, WDR1, RBX1, CES1, COL6A2, NDUFB10, ARHGAP15, PFN1, JUN, RPS20, TNFAIP3, MSN, TFDP2, CAPNS1, ABHD17A, JUNB, SPN, C1orf21, TXNIP, GSTP1, NHERF1, ITGB1, CAPN1, BHLHE40, SCP2, RPL34, ETHE1, SCAMP2, SATB1, ZFAND6, TMSB4X, DBI, ANXA4, EFHD2, MYL12A, RNF130, PARK7, FGR, ARPC3, S100A6, LCK, C1orf56, MAPK1, RPS2, KLF2, PPP2R5C, SELPLG, YWHAQ, CAMK4, ABI3, RGCC, GATA3, CYBA, CNN2, HCST, SOCS3, NAP1L1, RHOG, CYB5B, PIK3R1, CD99, PSMD8, UBE2A, RPS5, CD79A, FOS, SERPINB1, ERH, SLBP, RPLP2, F2R, RPL12, PTPN18, CAP1, PSMB6, ZFP36L2, RPL32, ENSA, RAP1B, HINT1, RPS13, COPE, FCRL6, PPA1, CD2BP2, PSMB1, ZAP70, MYL12B, ADGRE5, CD27, NARF, CD3E, CDC42, SUMO1, CCDC88C, RPS27, DTNBP1, LGALS1, TYROBP, RPL11, CD247, RPL30, RPS8, PABPC1

Column: jitc-2021-003339supp015.xlsx-Statistical_Analysis-Gene_Name
Genes (236): MDM2, RPS6, EEF2, RPA2, BECN1, COL6A1, SYK, YWHAB, PTPRC, JUN, ESR1, TFAM, RB1, MS4A1, LDHA, GJA1, ULK1, RHEB, CDKN1B, IRF1, PDCD4, PARP1, SCD, MET, PIK3CA, AURKB, WWTR1, SOX2, H2AX, LRP6, E2F1, PTGS2, MSI2, PTPN11, HIF1A, BCL2, TGM2, FOXM1, PCNA, PAK4, CCND3, COG3, DUSP4, PRKAA2, XBP1, WIPI2, TWIST1, CDH3, PAICS, PRKCA, KIT, ENY2, ARID1A, GCLM, NRG1, RAB25, PXN, ATM, NDUFB4, WIPI1, FOXO3, SRSF1, CHEK1, KDR, HK2, ERCC4, MYH9, CASP3, ABL1, ADAR, MMP14, PLCG2, ERBB3, ACTB, HES1, STMN1, MAPT, WEE1, SLC1A5, CDC25C, PREX1, ANXA7, CCNE1, TSC1, RELA, PTK2, CDKN1A, H3-4, TP53, H3C1, ETS1, MYH11, SHC1, ERCC1, TIGAR, NOTCH1, ITGB1, MCL1, NOTCH3, EEF2K, MIF, NDRG1, YAP1, PKM, RPTOR, G6PD, SOD1, EIF4G1, SERPINE1, FN1, CTNNB1, PRKAR1A, SOD2, ARAF, SLFN11, NKX2-1, CREB1, JAG1, ERCC5, ITGA2, MAP2K1, PPIF, CASP7, NRAS, XRCC1, MYC, BID, ERRFI1, TYRO3, IGFBP2, GATA6, INSR, TFRC, NF2, TSC2, PMS2, VASP, GATA3, MAPK9, CAV1, EIF4E, MTOR, BAX, JAK2, STAT3, BRAF, SMAD3, UBAC1, BAD, GYS1, MKNK1, RAD51, GLUD1, BRD4, ERBB2, ATG3, IRS1, PLK1, BCL2L1, RAD50, MUC1, VTCN1, AKT1S1, H2BC3, ELK1, FASN, GAB2, VDAC1, CDK1, BAK1, PECAM1, BABAM1, HSPA5, INPP4B, STING1, EGFR, CDH1, TRIM25, TNFRSF4, RPS6KB1, TP53BP1, SMAD4, IGF1R, SLC16A3, LCK, CLDN7, TUFM, SMAD1, PRKCD, CCNB1, PAK1, ZAP70, BAP1, GLS, PKMYT1, MSH6, YWHAZ, MMP2, CD44, SRC, PDPK1, CDKN2A, PGR, SDHA, PIK3R1, EIF4EBP1, CHEK2, MAPK8, CCND1, PARK7, GZMB, PEA15, COX4I1, GAPDH, XPA, NAPSA, ANXA1, RAF1, RICTOR, RBM15, STAT5A, HSPA1A, AR, CDH2, BIRC3, CD274, HSBP1, YBX1, PTEN, AXL, CD4, ATG7, ATR, POU5F1, KAT2A, BCL2L11
